Paper: PMC10902574
Gene lists read by software from the paper's tables and supplementary files (Rummagene). Names were converted to human gene symbols, whatever the organism studied; row order is not kept.

Column: JCMM-28-e17979-s003.xlsx-Sheet1-Supplementary_Table_3_100_genes_with_a_Cor_0_1_and_P_0_01_in_correlation_analysis_with_BTCC_tumor_stage
Genes (100): ABCC9, ACKR2, ACTA2, ADAMTS4, ADGRA2, AKAP12, ANTXR2, ANXA6, ASTL, BAG2, BNC2, C1QTNF6, CALD1, CCDC80, CCN1, CCN2, CH25H, CLIC4, COLEC12, COX7A1, CPED1, CPXM2, CRISPLD2, CRYAB, CSDC2, CXCR2, CYBRD1, DAAM2, DDR2, DIXDC1, DPYSL3, EBF2, EDNRA, ELN, EML1, FABP6, FBLN5, FBXL7, FBXO32, FERMT2, FGF7, FOXH1, FOXP2, FXYD6, GADD45B, GEM, GSN, HEPH, HSPG2, HTR2A, IRAG1, ITGA1, JAM2, JAZF1, JCAD, KCNE4, KLF9, MAP1A, MAP3K20, MFAP4, MRGPRF, MSRB3, MYADM, NAT8, NFIX, NPIPB15, OLFML1, OSBPL10, PALLD, PDK4, PDLIM3, PLA2G5, PODN, PRELP, PRKG1, PTGER3, PTGIS, RAMP1, RCAN1, RECK, RGS2, RHPN1, SGCD, SHH, SIM2, SLC12A8, SLC8A1, SMOC2, SSC5D, SVIL, SYNC, TAGLN, TGFB1I1, THBS1, TPM1, VSTM4, WWTR1, ZCCHC24, ZEB1, ZFPM2
